Source: Rummagene, which extracts columns of genes from supplementary tables. Genes are given as human symbols even where the study used another organism, and not in the table's order.

Genes (72): AATF, ACVR1, ADCY3, ADCY8, ADCY9, BCAR3, BCCIP, BMPR1A, BRINP2, CCNH, CCT2, COMMD5, CRK, CRKL, CTCF, CUL1, CUL3, DAB2IP, DLG1, DLGAP5, DNAJA2, DNM2, FOXG1, FOXN3, FYRD1, GAK, GSPT1, HIF1A, ID3, JAK2, LRP5, LRP6, LZTS1, MAP2K1, MAP2K4, MAP2K6, MAPK1, MAPK14, MAPK6, MSH2, MTOR, MYC, NAMPT, NFKBIB, NOTCH1, PCNA, PIK3C3, PRKAG2, PSMG2, PTEN, RAD1, RAF1, RALBP1, RAP1A, RAP1B, RB1, RRAS2, RUVBL1, SIAH1, SMAD1, SMAD2, SMAD4, SMAD6, SMC3, SMPD3, SRC, STRN3, TCF3, TPX2, TSG101, TUBB3, UBA3
Column: v1.xml-Table_1-Gene

Paper: PMC3717375
